Gene lists read by software from the paper's tables and supplementary files (Rummagene). Names were converted to human gene symbols, whatever the organism studied; row order is not kept.

Genes (337): AATF, ABCD1, ABCF2, ABCG2, ACP1, ACSF2, ADD1, ADD3, ADI1, AK4, AK6, AKAP8, AKT1, ALG13, ANKRD17, ANLN, ANXA9, AP1S1, APP, ARID1A, ASAH1, ASF1A, ATP1B3, BANF1, BCAS1, BOP1, BRCC3, C5orf15, CA12, CANT1, CAPRIN1, CASP7, CAT, CBFB, CCDC124, CCDC22, CCDC86, CCNB1, CD55, CD59, CDC40, CDH1, CDK5, CDK5RAP2, CHEK2, CHMP1B, CLIC3, COA7, COQ7, CPD, CRELD2, CRYL1, CST3, CTSC, CYP51A1, DBI, DCP1A, DDI2, DDX21, DDX3X, DDX5, DECR2, DIMT1, DIP2B, DKC1, DNAJC13, DOCK7, DOHH, DOLPP1, DPAGT1, DPF2, DST, DSTN, DUSP23, DUSP3, DYNLT1, EBP, ECT2, EHBP1, EIF1, EIF1AD, EIF4A3, EIF4B, EIF4E2, ELOVL1, EPB41, EPHB4, ERCC2, ERH, ERMP1, ESRP2, EXOSC8, FAM111A, FASTKD2, FBL, FDFT1, FKBP2, FNBP4, FRYL, FTH1, G3BP1, G3BP2, GABARAPL2, GALM, GALNS, GALNT14, GAR1, GBF1, GCA, GIGYF2, GLB1, GLS, GNPAT, GOLGA5, GOLM1, GOLPH3L, GPT2, GPX4, GRN, GSTCD, GTF2H1, GTF3C1, GTF3C4, GTPBP10, H1-0, H6PD, HEATR1, HLA-A, HLA-C, HMCES, HMGCS1, HNRNPA0, HNRNPA1, HNRNPA2B1, HNRNPA3, HNRNPAB, HNRNPC, HNRNPDL, HNRNPH1, HNRNPH3, HSPA13, HSPB1, HSPH1, HYPK, IFRD1, INTS6, JAK1, KCMF1, KDM3B, KIF11, KIF13B, KIF2C, KIFC1, KIN, KPNA2, LAMA5, LAMTOR5, LGMN, LPCAT4, LSM14A, MADD, MAGED2, MATR3, MCMBP, MED1, MED27, MINPP1, MPI, MRFAP1, MRGBP, MRPL14, MRPL30, MRPL32, MRPS16, MRPS6, MSH6, MSMO1, MTCH1, MTG1, MTMR1, MYADM, MYH10, MYOF, NADSYN1, NAF1, NAGA, NCBP2, NCOA5, NDRG1, NEDD4, NFATC2IP, NFKB2, NIP7, NOL11, NOLC1, NOP14, NOP16, NOP2, NOP56, NUB1, NUCKS1, NUDCD3, NUDT1, NUFIP2, NUMA1, OAT, OCRL, ORC3, PAFAH2, PANK4, PAPSS2, PARD6B, PARS2, PCCA, PCIF1, PDCD4, PDXP, PES1, PHKB, PLD3, PLK1, PNKD, POF1B, POLR1B, POLR2A, POLRMT, PPIC, PPP1R10, PQBP1, PRC1, PRKCD, PRORP, PSMD8, PTGFRN, PTPRK, PTTG1IP, PXMP2, QDPR, QRICH1, RABGGTB, RAD9A, RAE1, RALY, RANBP10, RMDN1, RMDN3, RNF213, RPF2, RPL26L1, RPL35A, RPLP1, RPLP2, RPS12, RPS23, RPS6KA3, RRM2, RRP1, RRP9, RXRB, SAFB, SCD, SDC4, SDCBP, SDF4, SERF2, SERINC1, SERPINB8, SH3BGRL2, SH3GL1, SIRAL1, SLC12A2, SLC2A1, SLC38A2, SLC3A2, SLC4A2, SLC6A6, SLIRP, SNUPN, SNX12, SNX2, SORL1, SPAG7, SPINT2, SQSTM1, SRC, SRSF10, STAT3, STAT6, SULT2B1, SUPT6H, SVIP, SYNE2, TACC3, TAGLN3, TARS2, TBC1D13, TBL3, THOC6, THRAP3, TIMM13, TIMM8A, TJP2, TJP3, TK1, TMEM87B, TOM1, TP53, TPT1, TRA2B, TRIM21, TRIM26, TRIOBP, TRIP11, TRUB1, TSPAN6, TST, TTYH3, TUBA1C, TUBB3, TXNDC17, TXNRD1, UBAC2, UBE2L3, UBE2S, UBE2T, UBE4A, UBL4A, UBR1, UBR5, UBXN4, UHRF1, USP47, VPS13C, WFS1, YRDC, ZNF428, ZNFX1
Column: mmc6.xlsx-Sheet2-Unnamed_6

Genes (64): AGR2, AKR1C2, ARHGAP39, ASNS, ATAD2, AURKB, BCAS1, CA12, CBR3, CKS2, COX6A1, CRABP1, CTSC, DHRS2, DHTKD1, DTX3L, FREM2, GCLC, GCLM, GDF15, HMGCS1, HMOX1, IFRD1, IRF9, ISG15, ISG20L2, KIF23, KIF4A, KIFC1, LAMB1, LASP1, LMCD1, LXN, MCM2, MCM3, MCM4, MCM7, MKI67, MVP, NAMPT, NDUFAF1, NQO1, OAS3, PARP9, PBK, POLD2, PRC1, RACGAP1, S100P, SAP130, SNIP1, SQSTM1, SRXN1, STAT1, SUN2, TMED5, TPX2, TUBB3, TXNRD1, UBE2T, UGDH, UGT2B15, UHRF1, VGF
Column: mmc6.xlsx-Sheet2-Unnamed_9

Genes (112): ACAT2, ADK, AK1, ALAD, ATP5MG, ATP5MK, ATP5PF, BCAP29, BRCC3, CBR1, CBR3, CCDC43, CHTOP, CISD1, CLCC1, COX20, COX5A, COX5B, COX6B1, COX7A2L, COXFA4, CPPED1, CROCC, DBNL, DFFA, DNAJC15, DPYSL2, EMC6, EXOSC1, FABP5, FAH, FBP1, FBP2, FUNDC2, GFUS, GLRX5, GMDS, GMPR2, GNPDA1, GOT1, GSS, GTF3C5, HINT2, HMBS, ISCA1, LENG8, LXN, LZIC, MAT2B, MMGT1, MPC2, MRI1, MRPL16, MRPL23, MRPL27, MRPL41, MRPL43, MRPL53, MRPL55, MRPS10, MRPS12, MRPS14, MRPS16, MRPS2, NANS, NDUFA6, NDUFA7, NDUFB11, NDUFB3, NDUFB4, NDUFB6, NDUFC2, NDUFS6, NPEPL1, NUDT5, OSTC, OXA1L, PCBD1, PDXK, PEBP1, PEPD, PGAM1, PSMA6, PSMB6, PTMA, QNG1, RAD23A, RPL35A, RPLP1, RWDD1, S100A13, S100A7, S100A8, S100A9, SDSL, SEC61A1, SEC61B, SET, SHTN1, SSR4, TKT, TMEM126A, TMEM70, TMEM9, TMEM97, TPI1, TYMP, UBE2G2, UQCC4, UQCC5, VMA12, VMA21
Column: mmc6.xlsx-Sheet2-Clinical_approved_drug_signatures

Genes (99): ABHD10, AHNAK, ANXA2, ASS1, ATP6V1B2, BAZ1A, BCL2, BTF3, CDC123, CLIC4, CLINT1, COA7, COIL, DHRS7, EIF4H, ESF1, ESRRA, EXOC7, FDFT1, FTSJ3, GCLC, GGH, GLUL, GM2A, GNL2, GOLT1B, GSPT1, GTF2B, HEXA, HGS, HMGCL, HMGCS1, HNRNPK, IRF2BP1, KDM3B, KPNA2, KRI1, LARP1, LGALS1, LRRC58, MACF1, MCMBP, MKI67, MOGS, MTA1, MTFR1L, NCDN, NELFB, NOL7, NXF1, OSBP, PCK2, PDCD2L, PLCG2, PNKP, POLR1G, POMP, PRCP, PRKRA, PSMB10, RAB8A, RAP1B, RBM19, RHOA, RPRD2, RREB1, RRP15, SCPEP1, SFXN1, SLC4A1AP, SNRNP27, SUN2, SUPT6H, SYNE3, TACC3, TFAP4, TIMM17A, TMED4, TMX4, TXLNA, TXNDC9, TYMS, U2SURP, UBAP2, UBAP2L, UBE2J1, UBE2T, UCK2, UNC93B1, VIM, WDR74, YBX3, YRDC, YTHDF2, ZC3HAV1, ZFAND1, ZMPSTE24, ZNF830, ZNHIT2
Column: mmc6.xlsx-Sheet2-Unnamed_15

Genes (199): ACADVL, ACO1, AHNAK, AHNAK2, AHSA1, ALG2, ANKLE2, ANXA3, ATG4B, ATP2C1, AURKB, BRIX1, BYSL, CA8, CCDC97, CDK2, CDK4, CHMP1B, CLPX, CNN2, CORO1B, COXFA4, CPS1, CPSF2, CRNKL1, CSDE1, CSNK2A1, CSRP1, CTR9, CYP4F11, DCAF13, DDAH2, DDX21, DDX47, DDX5, DDX56, DHFR, DNAJA1, DNMT1, DPP7, EARS2, EEA1, EIF1B, EIF2B4, ELAC2, ENAH, ERGIC1, ESF1, FAM8A1, FANCI, FASTKD2, FASTKD4, FERMT2, FLNA, FSCN1, GALNT2, GCLC, GNL2, GNL3L, GPHN, GPKOW, GTF3C3, GTF3C5, H1-0, HACD2, HARS2, HAT1, HCCS, HEATR5A, HECTD1, HEXIM1, HMGCS1, HMOX1, HSDL2, HSPA2, HSPA8, HSPB1, HTT, INCENP, ITGA3, JMJD6, KIF11, KLF16, KPNA2, LACTB, LGALS3, LIG3, LPGAT1, LPP, MAD2L1, MASTL, MBD3, MBOAT7, MCCC2, MCM2, MCM3, MCM4, MCM5, MCM6, MCM7, MCMBP, MCU, MICU2, MKI67, MRPL2, MRPL21, MRPL22, MRPL38, MRPL4, MRPL42, MRPL47, MRPL49, MRPS14, MRPS18B, MRPS21, MRPS30, MRPS7, MRPS9, MTPAP, MVP, MYH9, NCAPH, NDUFA10, NDUFA13, NDUFA2, NDUFA5, NDUFA7, NDUFS1, NDUFS2, NDUFS3, NDUFS8, NDUFV1, NEMF, NFU1, NMD3, NSA2, NUCB1, NUDT1, OXA1L, PC, PCM1, PCNA, PDCL3, PDLIM7, PGM1, PLK1, PLOD3, PNPT1, PRORP, PSAT1, PTCD3, PTGES, PYCARD, QSOX2, RAB3GAP1, RAB8B, RABL6, RBBP5, RHPN2, RIF1, RRM1, RRM2, SCD, SEC61A1, SERPINB6, SHCBP1, SLC12A2, SLC35A4, SMC2, SMC4, SPAG5, SPAST, SPC24, SQSTM1, SRXN1, STRAP, SUCLA2, SWAP70, TACC1, TGM2, TK1, TOP2A, TRIM33, TRIOBP, TRIP12, TTC27, TUBG1, TUSC3, UBL5, UBR7, UPF3B, UQCC1, UTP18, VAT1, VCL, VKORC1, WDHD1, WRAP53, ZC3H13
Column: mmc6.xlsx-Sheet2-Unnamed_18

Genes (170): AAMDC, ACOT13, AKR1A1, ALDH4A1, ANKRD54, ANP32A, AP5Z1, ARID4B, ASAP2, ATG3, ATP5MG, ATP5PD, BAD, BASP1, BCKDHA, BLOC1S1, BLVRB, C1QBP, CALR, CAMSAP1, CCNB1, CDK5RAP1, CEP135, CFL2, CHEK1, CHP1, CISD1, CLNS1A, CMPK1, COA6, COBLL1, COX5A, COX5B, CRIPT, CSTB, CWC25, DDT, DHDDS, DLD, DLGAP5, DNMT1, DSTN, ECH1, EEF1A2, ETHE1, FAHD2A, FAR1, FBXO2, FKBP3, GADD45GIP1, GMFB, GNL2, HAGH, HERPUD1, HIBADH, HINT1, HMGCS1, HNRNPA1, HNRNPA2B1, HNRNPH2, HNRNPL, HSD17B10, HSPA2, HSPA8, HSPD1, HSPE1, ISG15, KGD4, KIAA1143, KIF14, KIF4A, LAMP2, LGALS1, LGALS3, LXN, MACROD1, MAGED2, MARCKSL1, MDH1, MDH2, MIF, MKI67, MRPL30, MRPL43, MRPL53, MRPS14, MRPS21, MTPN, MVP, MYL12A, MZT1, NCOA3, NDUFA5, NDUFAF5, NDUFS4, NDUFV2, NF2, NOP53, NT5C, NUDT1, NUSAP1, OSTF1, P4HA2, PAIP1, PAPOLG, PARK7, PCBP2, PDCD4, PDCD6, PDIA3, PGRMC1, PGRMC2, PHF5A, PIEZO1, PIN1, PINX1, PLK1, PNKD, POLR2C, PRDX5, PSME3IP1, PTBP1, REEP6, RHOC, RIF1, RING1, RPLP1, RPS12, RRM2, RRN3, RSBN1, SCD, SDF2L1, SDHB, SEC14L1, SERF2, SLC12A2, SLC25A3, SLFN5, SMARCC1, SNRPG, SNU13, SPAG5, SRRM1, SRSF2, SRSF6, SSBP1, STIP1, TAF15, TIMM10, TIMM8A, TIMM9, TMEM43, TPT1, TRA2B, TSC22D1, TSPYL1, TST, TUBB, TUBB4A, TXN, TXNDC5, TXNRD1, U2AF1, U2AF2, UBE2H, UHRF1, UQCRC1, UQCRQ, ZWINT
Column: mmc7.xlsx-Sheet2-EZH2i_Method_TMT

Genes (449): ABCB6, ABCD1, ABHD12, ABHD16A, ACAA2, ACOX3, ACP2, ACYP1, ADAM10, ADK, AGPAT1, AGRN, AHNAK2, AHSA1, AK3, ALDH1B1, ALDH4A1, ALDH5A1, ALDH9A1, ALG2, ANLN, ANO6, ANXA6, APP, ARFGEF1, ARHGDIB, ARHGEF1, ARHGEF10, ARIH2, ARSA, ASCC3, ASMTL, ATG7, ATOX1, ATP13A1, ATP2B4, ATP6V0A1, ATP7A, ATRN, B3GAT3, B4GALT1, BACC1, BAD, BAG5, BCAS1, BCKDHB, BPHL, BRD3, BST2, C12orf43, C2CD5, C6orf132, CAMK2D, CAMLG, CARMIL1, CAST, CAT, CC2D1B, CCDC134, CCDC50, CCNK, CCT6A, CD2AP, CD46, CD55, CD63, CD82, CD99, CDC20, CDC37, CDK13, CDS1, CDS2, CDYL, CEBPB, CENPC, CFL1, CGN, CHEK2, CIB1, CIP2A, CISD1, CLMN, CLN3, CLU, CLUH, CMBL, CNBP, CNIH4, CNN2, CNNM3, CNNM4, CNOT7, CNP, COQ8A, COX5B, COXFA4, CPD, CPNE2, CRKL, CRYZ, CSRP1, CST3, CTBS, CTSA, CTSD, CTSH, CYB5R1, CYB5R3, CYBA, CYP4F11, DBN1, DBT, DCAKD, DDR1, DDT, DDX21, DDX24, DERL2, DHRS7, DIDO1, DNAJC15, DNAJC9, DOCK8, DPP7, DRG2, ECI2, EDEM3, EEFSEC, EFEMP1, EHHADH, EIF5, ELMOD2, EML2, ENDOD1, EPB41L1, EPHX1, EPPK1, EPS8, ERAL1, ERCC2, ERLEC1, ERLIN2, ETF1, ETHE1, EVPL, EXOSC6, F11R, FAIM, FANCD2, FBP1, FBXO28, FDFT1, FDXR, FERMT2, FKBP1A, FLYWCH1, FTH1, GABARAPL2, GALNT1, GALNT12, GATAD1, GDPD3, GFPT1, GGH, GLB1, GM2A, GMPPB, GNA13, GNAQ, GNAS, GNG12, GNL3, GNPNAT1, GNS, GOLM1, GOLM2, GORASP2, GPT2, GRIPAP1, GRN, GSTK1, GSTM4, GTPBP3, GTPBP6, HDGFL3, HDHD3, HEBP2, HEXB, HIBADH, HIBCH, HID1, HINT1, HK2, HLA-A, HLA-C, HM13, HMGB1, HPDL, HSD17B10, HSP90AA1, HUWE1, ICAM1, IGFBP2, IMPDH1, IMPDH2, INF2, INPP4B, IPO4, ISY1, ITGB4, ITGB6, JUP, KDM5C, KIF5B, KLC1, KLC2, KPNA3, KTN1, LACTB, LAMP2, LANCL2, LARP7, LBR, LCLAT1, LCP1, LGALS3BP, LGALS8, LIMA1, LLGL2, LPCAT1, LPCAT2, LPCAT3, LRCH4, LYPLA1, MACROD1, MAL2, MAN1B1, MAN2A1, MAP3K7, MAVS, MCAT, MED25, METTL15, MGLL, MGST1, MGST2, MGST3, MIF, MLPH, MOB1A, MOCS3, MPRIP, MPST, MPZL1, MRPL28, MRPL40, MRPL41, MRPS18B, MRPS25, MT-CO2, MT-ND5, MTHFD1L, MTHFD2, MTIF2, MUC1, NBAS, NDRG1, NDUFA10, NDUFA12, NDUFA2, NDUFA7, NDUFB11, NDUFB4, NDUFB6, NDUFB7, NDUFB8, NDUFB9, NDUFC2, NDUFS1, NDUFS4, NDUFV2, NECAP2, NECTIN4, NENF, NEU1, NHERF2, NIPSNAP1, NNT, NOP9, NUCB2, NUDC, NUDCD2, NUDT19, NUDT5, NUP35, OCLN, OGDHL, OGFOD1, OPLAH, OVCA2, P2RX4, PBXIP1, PDCD5, PDHX, PDLIM7, PDPR, PECR, PEX11B, PGRMC1, PHC3, PHRF1, PI4K2A, PIGS, PIGT, PLA2G15, PNKD, PNP, PNPLA6, POFUT1, POGLUT3, POLDIP3, PPIL2, PPOX, PPP1R10, PQBP1, PSMB10, PSPH, PTMA, PTMS, PTP4A2, PTTG1IP, PYCARD, RAB11FIP1, RAB17, RAB25, RAB27B, RANBP1, RB1CC1, RBM12, RCC2, RCN1, RDH14, RETREG2, RETREG3, RETSAT, RHOT1, RIOX2, RNF149, RNF185, ROMO1, RPS25, RTN2, SBNO1, SCAMP1, SCAMP3, SCARB2, SCD, SCD5, SCPEP1, SDCBP, SDF2, SEC16A, SEC61B, SEL1L, SFXN3, SH2D4A, SIAE, SLC27A2, SLC27A3, SLC35B2, SLC39A11, SLC44A2, SLC6A14, SLFN5, SMPDL3B, SNX3, SNX8, SNX9, SPECC1L, SPTLC1, SQOR, SQSTM1, STIM1, STRBP, SUGP1, SUN1, SYVN1, TACSTD2, TAF6L, TAMM41, TAP1, TAP2, TAPBP, TAX1BP1, TBC1D1, TBCA, TCEA1, TDRKH, TES, TFB2M, TGM2, THEM6, THNSL1, TK1, TKT, TMC4, TMEM106B, TMEM259, TMEM9, TMLHE, TNIP1, TOE1, TOM1, TOMM34, TOR1AIP1, TP53I11, TPRG1L, TPT1, TRA2B, TRADD, TRIM56, TRIP13, TRIP4, TRMT1L, TRMT2A, TSPAN13, TSPAN15, TSPAN6, TST, TTYH3, TUBB8, TXLNA, UBE2L3, UBE2V2, UBXN4, UCHL3, UGDH, UNG, VANGL1, VMP1, WDR33, WFS1, XPNPEP3, YTHDF2, ZNF316, ZNF384, ZNF512B, ZNF579
Column: mmc7.xlsx-Sheet2-Gefitinib_Method_SILAC

Genes (149): ADAM9, AGL, AGO1, AGRN, AHNAK2, AKT1S1, ALDH6A1, ALKBH5, ANAPC10, ARHGAP18, ARPC1A, BOD1L1, C19orf53, CALB2, CASP8, CBR4, CC2D1A, CDC23, CDK4, CGAS, CKB, COX7A2, CTH, CYP51A1, DDB2, DENND4C, DGKZ, DHTKD1, DPY19L1, DPYSL2, EHHADH, EPS15, ERLIN1, ESRP1, ETNK1, EXOC5, FAIM, FLYWCH2, FUCA2, FZD6, GEMIN2, GNB1L, GPN1, GSTM3, H1-2, H1-4, H1-5, HPF1, HSD17B11, HSDL1, IFT81, IQGAP3, IREB2, ITGB6, KIF14, KIF3B, LGALS3BP, LIPA, LMCD1, LRCH1, LRRC1, LTV1, MALT1, MAN1A2, MARCKS, MAZ, METTL26, MKI67, MLST8, MMAB, MPC2, MRTFB, MTDH, MTOR, MYO18A, NAB2, NDC1, NDRG1, NDUFB3, NDUFS4, NEBL, NIT1, NME7, NUDT1, NUSAP1, NXN, OSBPL9, OXCT1, PANK4, PBXIP1, PCK2, PHLDB1, PITHD1, PPM1H, PRKCZ, PSPH, PTDSS1, RAB31, RAD54B, RAI1, RBFA, RECQL4, RIPK2, RNASET2, RNF121, RNGTT, RPL36A, RPS6KA1, RPS6KB1, S100A6, S100P, SACK1H, SCRIB, SDHC, SENP1, SLC12A2, SLC4A7, SPAG1, SPC25, SQLE, SSNA1, STAU2, STEAP3, STRN3, TBC1D10B, THEM6, TMED1, TMEM11, TMEM70, TOMM20, TRAPPC8, TRIT1, TRMT2A, TRMT61A, TTC39C, TTC9C, TYMP, UBE2L6, UBLCP1, UBXN6, UEVLD, USP36, VAV2, VIPAS39, ZBTB33, ZC3H7A, ZNF143, ZNF384, ZNF593
Column: mmc7.xlsx-Sheet2-Trastuzumab_Method_label_free

Genes (510): AAK1, AASDHPPT, ABCB6, ABCB7, ABCF2, ABI1, ABI2, ABL1, ACACA, ACAP2, ACO1, ACP1, ACSF2, ACSF3, ACTR1A, ACTR1B, ACTR2, ACTR3, ADAM15, ADAM17, ADAR, ADD1, ADH5, ADRM1, AFDN, AGL, AGPAT2, AGPAT5, AGTRAP, AHCYL2, AHSA1, AIDA, AIMP1, AKAP5, AKT1, AKT2, ALCAM, ALDH9A1, ALDOA, ALDOC, AMPD2, ANXA2, ANXA5, AP1M1, APEH, APEX1, APP, APRT, ARF4, ARF6, ARHGDIA, ARHGEF7, ARID3A, ARL3, ARMC9, ARPC1A, ARPC2, ARPC3, ARPC4, ASCC3, ASPH, ATAD3A, ATL3, ATP11C, ATP13A1, ATP1B3, ATP5F1C, ATP5MG, ATP5MK, ATP5PD, ATP5PO, ATP6V0A1, ATXN10, BAIAP2L1, BCAS3, BCKDHA, BLMH, BLVRB, BUB3, CAB39, CACYBP, CAPZA1, CAPZB, CAST, CC2D1A, CCDC47, CCNY, CD55, CD59, CDC37, CDC42, CDC73, CDK5RAP3, CFL1, CHORDC1, CKB, CKMT1A, CLASP1, CLASP2, CLGN, CLIC1, CLPX, CNN2, CNNM4, CNOT10, COG3, COPE, COPS2, COPS3, CPSF6, CPT1A, CS, CTBP1, CTNNB1, CTSD, CUL4A, CUL7, CYB5R3, CYRIB, DAZAP1, DBT, DCTN2, DDX24, DDX42, DIAPH1, DNAJA1, DNAJA2, DNAJB1, DNAJC11, DNAJC21, DRG1, ECH1, ECHS1, EDC4, EEF1A2, EEFSEC, EFR3A, EIF3E, EIF3G, EIF3I, EIF3J, EIF3M, EIF4E, EIF4H, EIF5A, ELAVL1, EML1, EPS15, ESYT2, ETFA, ETFB, ETFDH, EXOC1, EXOC6, FARP1, FAS, FIS1, FLOT1, FLOT2, FNTA, FSCN1, G6PD, GAA, GBF1, GFM1, GFM2, GLMN, GLOD4, GLRX3, GNA13, GNAQ, GNPAT, GOLIM4, GOLPH3, GOT1, GPHN, GRWD1, GSS, GTF2I, H4C1, HACL2, HARS1, HAT1, HBS1L, HDAC1, HDGF, HEATR6, HNRNPA1, HNRNPA2B1, HNRNPA3, HNRNPAB, HNRNPC, HNRNPD, HNRNPH3, HNRNPUL1, HP1BP3, HPRT1, HRAS, HSD17B11, HSPB1, IGF1R, ILF2, ILK, INPP5A, IQSEC1, JUP, KIF16B, KLC1, KLC2, L2HGDH, LANCL1, LDHA, LGALS1, LGMN, LMNB2, LPP, LRRC40, LUZP1, LYPLA1, MAGED2, MAP1S, MAP2K2, MAP4K4, MAPRE1, MARCKS, MAVS, MBLAC2, MCCC1, MCM6, MEST, METTL13, MIA3, MIF, MINK1, MIPEP, MMUT, MOV10, MPZL1, MRPS27, MT-CO2, MTDH, MTPAP, MYH14, MYO18A, NAA50, NAE1, NAGLU, NASP, NAT10, NCBP1, NDUFA8, NDUFA9, NDUFS2, NDUFS3, NDUFV1, NF1, NFKB1, NFKB2, NHERF1, NIPSNAP1, NME1, NNT, NOLC1, NONO, NOP56, NPC2, NPLOC4, NRAS, NRBP1, NRDC, NSFL1C, NSUN2, NT5C2, NUDC, NUMA1, NUP54, OAS3, OAT, OCIAD1, OGFR, OLA1, OPA1, OSBP, OSBPL8, OTUB1, P2RX4, P4HA1, PAFAH1B1, PAFAH1B2, PAFAH1B3, PAIP1, PAK2, PALM, PALM3, PARK7, PARP14, PARVA, PATL1, PCBP1, PCBP2, PCM1, PDCD10, PDHB, PDLIM7, PEBP1, PELO, PFN2, PGAM1, PGAM5, PGD, PGK1, PHGDH, PIK3C2A, PIK3R1, PIP4K2A, PIP4K2B, PIP4K2C, PKP4, PLCG1, PLIN3, PLOD3, POU2F1, PPIA, PPIB, PPOX, PPP1CA, PPP1CB, PPP1R12C, PPP1R9B, PPP2R2A, PPP3CA, PRDX2, PRDX5, PRMT1, PRPS1, PSAT1, PSEN1, PSIP1, PSMA1, PSMA3, PSMA4, PSMA5, PSMA6, PSMA7, PSMB1, PSMB5, PSMB6, PSMC2, PSMC3, PSMC4, PSMC6, PSMD12, PSMD4, PSMD6, PSMD7, PSME2, PTDSS1, PTGFRN, PTPN12, PTPN23, PTPN9, PURA, QSOX2, RAB10, RAB23, RAB5A, RAB5B, RAB7A, RABGAP1, RAC1, RAD50, RAI14, RALA, RANBP1, RAP1A, RAP1B, RAP2B, RBM12, RBMS1, RCC2, RECQL, RHOA, RHOG, RHOT1, RIPK2, RNF213, RNH1, RPL10, RPL10A, RPL14, RPL17, RPL21, RPL24, RPL29, RPL31, RPL32, RPL35A, RPL36, RPL7A, RPS13, RPS17, RPS21, RPS28, RPS29, RRAS, RTKN, RUFY1, S100A8, SAAL1, SAMHD1, SCARB1, SCRN1, SCYL1, SCYL2, SEC24D, SEL1L, SERPINB6, SET, SGSH, SH3GL1, SLC12A9, SLC16A3, SLC25A10, SLC25A24, SLC39A10, SMC3, SMPDL3B, SNRPB, SNRPB2, SNX4, SOAT1, SOD2, SORD, SPATS2, SRM, SRP54, SRPRA, SSB, STAT1, STK24, STOM, STOML2, STRAP, STRN3, STRN4, STX4, STXBP2, SUCLA2, SUCLG2, TBCB, TBK1, TDRKH, THNSL1, TIA1, TMED10, TMEM106B, TMEM205, TMEM33, TMPO, TMX3, TNRC6B, TOP3B, TPI1, TPM1, TPM4, TPP2, TRIM25, TSFM, TSN, TTC7B, TUBB3, TUBGCP2, TXNDC5, TXNL1, TXNRD2, UBA5, UBA6, UBE2K, UBE2N, UBE2O, UBXN4, UGP2, UMPS, UNC93B1, USP47, VAC14, VAMP2, VANGL1, VARS2, VBP1, VDAC1, VPS11, VPS16, VPS18, VPS26A, VPS29, VPS33A, VPS39, VPS52, WASF3, WDR11, WDR44, XRN1, YTHDC2, YWHAB, YWHAE, YWHAH, ZC3H7A, ZFYVE26, ZMPSTE24
Column: mmc7.xlsx-Sheet2-Cisplatin_Method_label_free

Genes (181): ABRACL, ACAT1, ACOX1, ADK, ADNP, AIFM1, ANP32E, ANXA2, ANXA3, ANXA4, APLP2, ARF1, ARHGEF1, ARL1, ARL3, ATL3, ATP1A1, ATP6V0D1, BCAP31, BLVRA, CAB39, CANX, CAPZB, CGN, CLDN3, CLPTM1, CMTR1, CNDP2, CNNM3, COTL1, COX5B, CPNE3, CSRP1, DAD1, DDAH2, DDX21, DHCR24, DHCR7, DIAPH1, DLAT, DNPH1, DPM3, EFHD1, EIF4H, EPHX1, EPPK1, EPRS1, ERGIC1, FBP1, FBXL18, FDFT1, FSCN1, FTSJ3, GAA, GABARAPL2, GBA1, GDAP2, GDPD3, GLUD1, GNG12, GNS, GRN, GSTM3, HACD2, HM13, HMOX2, HSPA9, HSPD1, HSPE1, IDH1, IGSF3, IRF2BPL, ITGA3, ITGAV, ITGB1, LAD1, LAMB1, LGALS1, LGALS3, LIMA1, LPCAT4, LRPPRC, LRRC1, LSS, LXN, M6PR, MAP4, MARCKS, MCM6, ME1, MRPL11, MT-ATP6, MYH14, MYH9, MYO6, NDUFAB1, NHERF1, NPEPPS, NRAS, NUCB2, NUCKS1, NUMA1, OAS3, P4HB, PARP9, PARVA, PDIA6, PDLIM1, PEBP1, PGK1, PGM1, PHB2, POR, PPCS, PPIA, PPID, PRDX6, PSMB7, PSMD7, PTMS, PWP2, RAB10, RAB1B, RAB27B, RAB7A, RAD21, RANBP3, RAVER1, RBM8A, RCC1, RPL23, RPL7L1, RPN2, RPS23, S100A10, S100A11, S100A14, S100A16, S100A6, S100P, SAMHD1, SDC4, SEC22B, SEC23A, SH3BGRL, SLC12A2, SLC25A1, SLC25A13, SLC25A24, SLC25A5, SLC25A6, SLC3A2, SLC5A6, SLIRP, SMC1B, SPINT1, SPINT2, SRPRB, SRSF5, STARD10, STAT1, STT3A, STUB1, SUB1, TFF1, TFRC, TGM2, THEM6, TKT, TM7SF2, TMED9, TPM1, TPM4, TRIM33, UBAP2L, UGDH, UQCRC1, VAPB, YWHAB, YWHAE, ZC3HAV1
Column: mmc7.xlsx-Sheet2-Letrozole_Method_TMT

Genes (746): AAK1, AARS1, ABAT, ABCC1, ABHD11, ABHD14B, ABI1, ACAP2, ACAT2, ACO1, ACOT13, ACOT7, ACOT8, ACTA1, ACTG1, ACTR1A, ACTR2, ACY1, ADD1, ADI1, ADRM1, AGTRAP, AHSA1, AIDA, AIFM1, AK1, AKR7A2, ANK3, ANXA5, AP2A1, AP2A2, AP2B1, AP3D1, APEX1, APOO, APOOL, APP, APPL1, ARF4, ARF6, ARHGAP1, ARHGAP17, ARHGDIA, ARIH2, ARL3, ARMC10, ARPC1A, ARPC4, ARPC5, ASF1A, ASNS, ATAD1, ATG3, ATIC, ATL2, ATP1A1, ATP1B3, ATP6V1A, ATP6V1B2, ATP6V1E1, ATXN10, BAG2, BAG3, BAIAP2L1, BCL2L13, BDH1, BLVRA, BRCC3, BSG, BTF3, C12orf57, C8orf82, CAD, CALCOCO2, CAND1, CANX, CAPNS1, CAPRIN1, CAPZB, CBR3, CBX5, CCDC47, CCDC86, CCT2, CCT4, CCT7, CCT8, CD59, CD9, CDC123, CEP131, CFL1, CHD4, CHID1, CHMP4B, CHORDC1, CIAO1, CIAPIN1, CIRBP, CISD3, CKAP5, CKB, CKMT1A, CLGN, CLIC1, CLNS1A, CLTA, CLTC, CLUH, CMBL, CMC2, CNDP2, CNOT1, CNPY2, COG5, COLGALT1, COPE, COPS2, COPS6, CORO7-PAM16, COX4I1, COX5A, COX5B, COX7A2, CPT2, CRELD2, CSE1L, CSNK2A1, CSNK2A2, CSTB, CTBP1, CTBP2, CTH, CTNND1, CTPS1, CTSC, CUL2, CUL4B, CUL5, CYB5R3, CYC1, CYFIP1, DBN1, DBR1, DBT, DCAKD, DCPS, DCTN1, DCTN3, DCXR, DDX39A, DDX3X, DHCR24, DHRS1, DHRS7, DIAPH1, DKC1, DNAJC2, DNAJC7, DNAJC8, DNM2, DNPH1, DPP7, DPYSL2, DPYSL5, DRG1, DRG2, DSC2, DSP, DSTN, DYNC1H1, DYNC1LI1, DYNLL1, DYNLT3, EARS2, ECH1, ECI1, EEF1E1, EEF1G, EHD1, EIF2A, EIF2AK2, EIF2B1, EIF2B2, EIF2B4, EIF2B5, EIF2S1, EIF2S2, EIF3A, EIF3D, EIF3E, EIF3F, EIF3H, EIF3I, EIF3K, EIF3L, EIF4A1, EIF4A2, EIF4E, EIF4H, EIF5A, ELMOD2, EML4, ENDOD1, ENO2, ENOPH1, ENSA, EPB41L5, EPHX1, EPHX2, EPRS1, EPS8L2, ERGIC1, ERLIN2, ERP29, ESD, EVPL, EXOC7, EXOG, EXOSC1, EXOSC4, EXOSC8, EZR, FAAH, FAF1, FAH, FARP2, FARSB, FASN, FBL, FBXO2, FDPS, FDXR, FECH, FEN1, FIS1, FKBP1A, FKBP4, FLAD1, FLII, FLNA, G3BP1, G6PD, GABARAPL2, GALK1, GALNT3, GALNT7, GAPDH, GART, GBF1, GCLM, GDF15, GDI2, GET3, GFPT1, GHITM, GIGYF2, GLA, GLRX3, GLS, GM2A, GMDS, GMFB, GMPS, GNL2, GNL3, GNPDA1, GOT1, GOT2, GPD1L, GPD2, GPS1, GRHL2, GSR, GSTM3, GSTO1, GTF2B, GYG1, GYS1, H2AC21, H6PD, HACL2, HARS1, HAT1, HDDC2, HINT1, HK2, HMGB2, HMGB3, HMGN1, HNRNPC, HOOK1, HPRT1, HS1BP3, HS2ST1, HSP90B1, HSPA4, HSPA8, HSPB8, HTATSF1, HTRA2, IDH1, IDI1, IFT25, IFT27, IMMT, INTS3, IRF2BP2, ISG15, ISOC1, IVD, JMJD6, KARS1, KHSRP, KIF1B, KIF5B, KLC2, KPNA4, KRI1, L2HGDH, LACTB, LDAH, LDHA, LDHB, LETM1, LGALS8, LIMD1, LIMS1, LONP1, LRPAP1, LRRC40, LSM12, LSM14A, LSM7, LTA4H, M6PR, MACROD1, MAGOH, MANF, MAPK1, MAPRE1, MARS2, MAT2A, MAVS, MCM2, MCM6, MCTS1, MDH1, ME1, ME2, METTL14, MKI67, MORC2, MOV10, MPRIP, MRPL1, MRPL12, MRPL39, MRPL45, MRPL9, MSI2, MSRA, MT-CO2, MTARC1, MTHFD1, MTHFD1L, MTHFD2, MTX2, MTX3, MYBBP1A, MYCBP, MYDGF, MYH14, MYO1C, NAA15, NAA50, NAE1, NARS1, NASP, NCAM2, NCDN, NCEH1, NDRG3, NDUFA11, NDUFA12, NDUFA13, NDUFA2, NDUFA6, NDUFA7, NDUFA9, NDUFB11, NDUFB4, NDUFB5, NDUFB8, NDUFB9, NDUFS3, NDUFS5, NDUFS6, NDUFS8, NDUFV2, NDUFV3, NENF, NHERF1, NHP2, NIFK, NIPSNAP3A, NIT2, NLRX1, NOP56, NOP58, NPEPPS, NQO1, NSF, NSUN2, NUCB2, NUDC, NUDCD1, NUDT19, NUDT3, NUDT5, NUP107, NUP188, NUP205, NUP210, NUP37, NUP54, NUP85, NUP93, NUP98, NXN, OCIAD2, OGDHL, OGFOD1, OLA1, OSBP, OTUD6B, PAFAH1B1, PAIP1, PANK4, PAPSS1, PARK7, PCBD1, PCBP2, PCCA, PCCB, PCK2, PCMT1, PCNA, PDCD10, PDCD5, PDCD6IP, PDIA5, PDIA6, PDLIM1, PDS5B, PECR, PEPD, PFDN1, PFDN4, PFDN5, PFDN6, PFKFB2, PFKL, PFKP, PFN2, PGK1, PGK2, PGM2, PGM3, PHB2, PHGDH, PHYH, PIK3R1, PIK3R2, PITRM1, PLCB4, PLGRKT, PLOD3, PLS1, PMVK, PNP, POFUT2, POLDIP2, PON2, PPA1, PPIA, PPM1G, PPME1, PPP1R2, PPP1R7, PPP1R8, PPP2R1B, PPP2R2A, PPP2R5A, PPP3R1, PRDX1, PRDX3, PRDX4, PRDX6, PRKAA1, PRKACB, PRPS1, PRPS2, PRPSAP1, PSMA2, PSMA3, PSMA4, PSMA5, PSMA6, PSMB1, PSMB2, PSMB3, PSMB4, PSMB5, PSMC1, PSMC3, PSMC5, PSMC6, PSMD1, PSMD10, PSMD11, PSMD13, PSMD14, PSMD2, PSMD3, PSMD4, PSMD5, PSMD6, PSMD7, PSMD8, PSMD9, PTCD3, PTGES2, PTGFRN, PTPN6, PTRHD1, PURA, PURB, PYCR2, PYGB, QDPR, RABGAP1, RABGAP1L, RAE1, RAI14, RAN, RAP2B, RARS1, RBBP4, RBBP7, RCN2, RELA, REXO2, RFC2, RFC4, RFC5, RHOB, RHOG, RHOT2, RMDN1, RNASEH2A, RNF114, RNF20, RNPEP, ROCK1, ROCK2, RPA1, RPF2, RPL31, RPP30, RPS6KA1, RRAGA, RRS1, RSL1D1, RTCA, RTN4, RTN4IP1, RUVBL1, S100A13, SAMM50, SART3, SCAMP3, SCO1, SCRN3, SCYL1, SELENBP1, SFXN1, SFXN2, SFXN3, SFXN4, SGTA, SH3GLB1, SHMT1, SKIC8, SKP1, SLC25A1, SLC25A11, SLC25A13, SLC25A20, SLC25A22, SLC25A25, SLC25A5, SLC25A6, SLC27A2, SLC3A2, SLK, SMS, SNX2, SNX3, SNX4, SNX6, SOD1, SORD, SPAG9, SPATA20, SPG7, SQSTM1, SRM, SRR, SSB, STAM, STAMBP, STAT1, STBD1, STIP1, STK24, STK26, STOML2, STXBP2, SUB1, SUN1, SYAP1, SYNCRIP, TAGLN2, TAMM41, TARS1, TBCA, TBCB, TBCD, TBK1, TCP1, TIA1, TIMM10, TIMM17B, TIMM23, TIMM8B, TIMMDC1, TIPRL, TLN1, TMC4, TMED7-TICAM2, TMEM11, TMEM126A, TMEM201, TMOD3, TMX1, TMX2, TMX3, TOM1L2, TOP2A, TOR1AIP1, TP53BP1, TPD52L2, TPI1, TPM4, TPP2, TRIM16, TRIM28, TRIP13, TRMT5, TSEN54, TSG101, TTC4, TUBA4A, TUBAL3, TUBB2A, TUBB3, TUBG1, TUBGCP3, TUFM, TWF1, TWF2, TXLNA, TXNDC12, TXNDC17, TXNL1, TXNL4A, TXNRD2, UAP1, UBA2, UBA3, UBA5, UBE2A, UBE2O, UBE2Z, UBE3A, UBE3C, UBE4A, UBE4B, UBLCP1, UBR4, UBXN7, UCHL3, UCHL5, UGDH, UGGT1, UGP2, UNC45A, UQCC2, UQCRB, UQCRC1, UQCRC2, UQCRFS1, UQCRH, UROD, USP14, USP15, USP5, VAMP8, VDAC3, VIM, VPS26A, VPS29, VPS35, VWA8, WDHD1, WDR1, WDR4, WDR44, XPNPEP1, XPO7, XRCC5, XYLB, YBX1, YLPM1, YTHDF2, YWHAB, YWHAE, YWHAG, YWHAQ, ZC3H15, ZC3HAV1, ZMPSTE24, ZNF622, ZPR1, ZW10
Column: mmc7.xlsx-Sheet2-Androgen_Method_iTRAQ

Genes (51): ABCE1, ACTN4, AKR1C3, ANXA5, ASS1, CANX, CBR1, CBR3, CKAP5, CKB, DDOST, DDX19A, DNAJB11, EPHX1, ERP29, ERP44, G3BP1, G6PD, HNRNPA3, HSPA8, IDH2, IGF2R, KHDRBS1, KPNA2, LRBA, MACF1, MAN2A1, MESD, MYO1C, MYO6, NAPG, NSDHL, PCK2, PDIA4, PDIA5, PDIA6, PHGDH, POLR1A, PPID, PRPF19, PSME3, PTBP1, RRBP1, SERPINH1, SFN, STAT1, STOML2, STT3B, UAP1, VIM, XPO5
Column: mmc7.xlsx-Sheet2-Melphalan_Method_SILAC

Paper: PMC10859532 (part 3 of 3)
